Paper: PMC12883781
Source: Rummagene, which extracts columns of genes from supplementary tables. Genes are given as human symbols even where the study used another organism, and not in the table's order.

Column: fnins-19-1701607.nxml-Table_2-Component
Genes (6): JUN, RPLP2, GTF3A, PHYH, PAX6, RPLP1
